Paper: PMC12350244
Source: Rummagene, which extracts columns of genes from supplementary tables. Genes are given as human symbols even where the study used another organism, and not in the table's order.

Column: Table1.docx-0-Predicted_Functional_Partners
Genes (10): ASCL5, C4orf46, CRK, PAFAH1B1, PITPNA, RD3L, SCARF1, TIMM22, TRARG1, YWHAE
